Paper: PMC12716619
Gene lists read by software from the paper's tables and supplementary files (Rummagene). Names were converted to human gene symbols, whatever the organism studied; row order is not kept.

Column: db250295_supp.pdf-4-Unnamed_0
Genes (10): JUNB JUND LMO2 MAX MEF2A MEIS1 MYB MYC NFE2L1 NFIC

Column: db250295_supp.pdf-4-Unnamed_1
Genes (9): NFYA NFYB NFYC NR2F1 NR2F2 NR3C1 PAX2 PAX5 PAX6

Column: db250295_supp.pdf-4-Unnamed_2
Genes (10): POU2F1 PPARG REST RORA RREB1 RUNX1 SRF SRY TAL1 TBP

Column: db250295_supp.pdf-4-Unnamed_3
Genes (9): TCF3 TCF4 TFAP4 TP53 XBP1 YY1 ZBTB6 ZEB1 ZIC2
